Paper: PMC7306777
Gene lists read by software from the paper's tables and supplementary files (Rummagene). Names were converted to human gene symbols, whatever the organism studied; row order is not kept.

Column: pnas.1921815117.sd01.xlsx-Ub_related_proteins_summary-Gene
Genes (31): RNF40, DTX2, PSMA7, PSMA1, UCHL1, UCHL5, PSMB6, PSMA4, PSMB1, PSMB4, RNF114, TRIM28, USP9X, PJA2, HUWE1, PSMD14, PSMA3, UBR5, MYCBP2, RANBP2, UBAC2, RNF138, UBL4A, PSMA2, HECTD1, UBA1, UBXN1, PSMB3, SQSTM1, UBR4, PSMB7
